Paper: PMC9396542
Source: Rummagene, which extracts columns of genes from supplementary tables. Genes are given as human symbols even where the study used another organism, and not in the table's order.

Column: mmc1.docx-1-Nearest_Ensembl; mmc1.docx-1-Gene_Name
Genes (10): PLEKHA6, SPATA7, RYBP, DNAJB12, WIPI2, INPP4B, MMP20, SPACA7, PSORS1C2, APOB

Column: mmc1.docx-5-Ref_Gene
Genes (10): IRF2, SLC6A6, FBRSL1, SPATA7, CPQ, MICAL3, PITPNA, RAD51B, INPP5A, HOXC6

Column: mmc1.docx-5-Gene_symbol_matched_in_ICGC_cohort
Genes (8): MICAL3, SPATA7, SLC6A6, ANKRD33, PITPNA, INPP5A, IRF2, FBRSL1

Column: mmc1.docx-5-Gene_symbol_matched_in_TCGA-OCcohort
Genes (7): PITPNA, CPQ, RAD51B, SLC6A6, HOXC6, INPP5A, IRF2

Column: mmc1.docx-7-Gene
Genes (8): CPQ, RAD51B, HOXC6, ANKRD33, INPP5A, IRF2, PITPNA, SLC6A6
